Paper: PMC10243915 (part 3 of 17)
Source: Rummagene, which extracts columns of genes from supplementary tables. Genes are given as human symbols even where the study used another organism, and not in the table's order.

Column: uxad037_suppl_supplementary_table_s1b-table_s3b.pdf-105-ERGIC2
Caption: response to symbionts, defense response to viruses, and transcription coregulator activity (Fig. 1C–F and **Supplementary Table S2**)  Click here for additional data file
Genes (39): FUS, MTAP, NONO, SEC23A, NECTIN2, PDCD6IP, KLHL22, STK38L, ATG4D, MRPS7, CPEB4, LSM3, PDP1, HIP1R, PRPF18, NCBP2AS2, KLHDC9, ZNF77, LRPAP1, CMTR1, HSPE1, TOMM40L, TFCP2, CPNE1, NUP210, LRRC52, ADAM19, HCLS1, BARHL1, RHOA, ABHD1, CFAP44, PLCXD2, CDC73, ERN2, HSPA1L, NMRAL1, GNG2, TEX30

Column: uxad037_suppl_supplementary_table_s1b-table_s3b.pdf-106-FBXO25
Caption: response to symbionts, defense response to viruses, and transcription coregulator activity (Fig. 1C–F and **Supplementary Table S2**)  Click here for additional data file
Genes (38): PFDN5, NSUN6, SLC35C1, GFI1B, MRPL54, PRSS53, NIPAL3, DYNLT2, TBXA2R, ELL, B3GNT2, RANGAP1, H2BC12, PDPK1, SHLD1, ACADSB, TRAPPC3, BRIX1, HES7, IL1RN, FAM222A, PCNT, ATE1, CASP5, HSF5, LNPK, FKBP2, GP9, KAT5, CCNYL1, ANXA3, MRPL33, SMC1A, PLEKHN1, SACM1L, FGF16, GCNA, CDC50A

Column: uxad037_suppl_supplementary_table_s1b-table_s3b.pdf-107-MFSD8
Caption: response to symbionts, defense response to viruses, and transcription coregulator activity (Fig. 1C–F and **Supplementary Table S2**)  Click here for additional data file
Genes (38): PJA1, NSMAF, SMOC2, ING3, C5, EXOSC10, POLR2F, NPFF, MAPK8IP3, PTDSS1, MAFB, MELK, CD151, BOC, AIDA, ING4, ARNT, SUPV3L1, ARHGAP30, IMPDH2, SLC43A1, S100A3, APLP2, HMCES, DUSP26, KCNMB1, ABCC1, HR, POLR3F, YAE1, PAIP2, COX5A, MAP2K6, PDCD5, SHISA5, TM2D1, MCF2L, ABLIM2

Column: uxad037_suppl_supplementary_table_s1b-table_s3b.pdf-108-SREK1
Caption: response to symbionts, defense response to viruses, and transcription coregulator activity (Fig. 1C–F and **Supplementary Table S2**)  Click here for additional data file
Genes (37): RTN3, STEEP1, ANGPTL4, PGGHG, SLC27A4, ZNF823, PLXNB1, GPR137B, CHST15, PTER, IDE, PANK1, WASL, SWSAP1, GALNT6, PFN1, SKP1, CARF, AGPS, USP42, LGALS1, SUN5, ZFYVE16, NSF, SPINK5, LGALS3BP, PTGIR, DRC9, H2BC15, BRMS1L, PRCC, EPHA4, L1CAM, ALDH1A2, GOLGA5, ADAMTS13, VKORC1

Column: uxad037_suppl_supplementary_table_s1b-table_s3b.pdf-109-MEGF11
Caption: response to symbionts, defense response to viruses, and transcription coregulator activity (Fig. 1C–F and **Supplementary Table S2**)  Click here for additional data file
Genes (37): ABCA5, XRCC6, CAPN5, ECI2, CHCHD3, SLC33A1, MYO1G, CPA4, MTA1, DESI1, ADAMTSL4, CTF1, PSMB1, HSF4, RASAL2, SLC25A1, TSN, PXDC1, HARS2, CDKN3, BAIAP2L1, TACC1, ING1, ELK4, TMED4, CYP2A6, EXTL1, DZIP3, SLC25A29, NUP62, UTS2R, PSMD11, WDR62, DROSHA, CHKA, SERPINB1, RRM2

Column: uxad037_suppl_supplementary_table_s1b-table_s3b.pdf-110-PROP1
Caption: response to symbionts, defense response to viruses, and transcription coregulator activity (Fig. 1C–F and **Supplementary Table S2**)  Click here for additional data file
Genes (36): CCND2, TPRG1, DDB1, ZFAND5, ARL16, ZNF324, ADGRE2, SPIN4, TOMM34, CNPY3, RANBP9, RNLS, CBR3, RNF151, LRRC61, SIN3B, MTERF2, ZBED1, PRSS33, ZNF45, TWSG1, NOMO3, NAP1L3, ENOSF1, POFUT2, SLC9A6, TEX22, REEP2, CFAP73, RRAS, ABHD5, AASDHPPT, ZNF682, FARSB, RNF146, NUPR1

Column: uxad037_suppl_supplementary_table_s1b-table_s3b.pdf-111-LOC729683
Caption: response to symbionts, defense response to viruses, and transcription coregulator activity (Fig. 1C–F and **Supplementary Table S2**)  Click here for additional data file
Genes (37): USH1G, ARL6IP6, PPP1CC, FIGNL1, RAB42, TXLNA, XPO6, RNF24, EPX, FANCA, ATXN7L3, NUDT7, ST13, ZNF879, CD9, ZC4H2, TREML1, TMIGD2, SLAIN1, FBXL3, SCARB1, OTX1, CNBP, HOXC11, FMO4, ADRA2C, NMUR2, RGS6, TNFRSF9, RIMKLB, PCF11, CTRL, NOS1AP, TECPR2, UCP2, RBM15B, CLCF1

Column: uxad037_suppl_supplementary_table_s1b-table_s3b.pdf-112-CLDN7
Caption: response to symbionts, defense response to viruses, and transcription coregulator activity (Fig. 1C–F and **Supplementary Table S2**)  Click here for additional data file
Genes (40): HID1, RNF6, ZNF23, ERBB3, ASAP3, NDUFAF1, PECAM1, RTN4IP1, KIT, TTC39C, SECISBP2L, CILK1, SGTB, ECSCR, ZNF207, HLTF, EPPK1, TNFRSF1A, CRBN, VPREB3, PHF20L1, ZBED8, CANT1, CIROZ, EXOSC8, ITGB1BP1, ADK, MTURN, OSBPL2, HCK, COPZ2, GCAT, PSMD6, WWOX, GBP6, PERM1, PRDM5, HTR4, TMEM263, AURKA

Column: uxad037_suppl_supplementary_table_s1b-table_s3b.pdf-113-DMPK
Caption: response to symbionts, defense response to viruses, and transcription coregulator activity (Fig. 1C–F and **Supplementary Table S2**)  Click here for additional data file
Genes (39): PRPF31, NOX5, MRPS17, PRKD2, ZBTB47, DACT3, CLN6, EXOSC2, NFYC, BTBD1, CHKB, ADAT2, COG2, FOXJ1, CMSS1, PNP, FAH, ABCD2, ZMYM6, SPRN, ALDH4A1, CFAP68, FZD1, POLDIP2, MICAL3, HIPK3, PITRM1, ZFTRAF1, LRP12, ZHX2, HCFC2, MS4A14, ANKRD37, XRCC3, PNPLA7, JADE2, KDM2A, IPMK, PAPOLG

Column: uxad037_suppl_supplementary_table_s1b-table_s3b.pdf-114-KRT16
Caption: response to symbionts, defense response to viruses, and transcription coregulator activity (Fig. 1C–F and **Supplementary Table S2**)  Click here for additional data file
Genes (37): EMC8, FZD6, COQ10B, RPS6KA4, ALDH6A1, RNF14, ARAP1, ANKS6, BOLA3, ABLIM3, ZNF550, CRAT, GRIK5, SACS, FBXO11, KLHL12, CACYBP, FAABTP, KIF18B, LOC728392, DKKL1, TM7SF2, NAA50, WDR70, GBF1, WDR46, NPEPL1, MCCC2, STAMBP, JAG2, KLHL40, EIF4B, ROCK2, CTTN, METTL27, LTK, CCDC62

Column: uxad037_suppl_supplementary_table_s1b-table_s3b.pdf-115-NAV1
Caption: response to symbionts, defense response to viruses, and transcription coregulator activity (Fig. 1C–F and **Supplementary Table S2**)  Click here for additional data file
Genes (39): USF2, NHSL3, PCDHB6, C1orf50, SUPT20H, TMEM178B, MESP2, YDJC, CD93, B9D2, PCNX4, CCDC50, SLC38A9, MFN2, EIF3D, ZNF2, SULT1B1, ARFIP2, PKP4, TSLIG3B, TRAPPC10, ALAD, ATP8B1, BAIAP3, PPM1H, MYG1, FNBP1L, PPARGC1B, PARP14, RCAN1, NTNG2, ALOX12, CBFA2T3, PPM1F, MIS18BP1, MDM2, CPPED1, KCTD1, CNOT10

Column: uxad037_suppl_supplementary_table_s1b-table_s3b.pdf-116-ACTL10
Caption: response to symbionts, defense response to viruses, and transcription coregulator activity (Fig. 1C–F and **Supplementary Table S2**)  Click here for additional data file
Genes (39): SNAPC1, TFRC, AP5S1, HSD17B8, ACOX1, CYRIB, LRRC41, CYB561D1, ZNF585B, PKMYT1, PPIL1, LZTS3, C10orf143, H2BC17, RETREG3, GGA1, SPATC1, SNX10, EMC7, MYLK2, WDR13, KATNAL1, TMOD3, TM6SF2, LMNB1, CCR1, AAMDC, B4GALT1, APOL6, TCTN2, SEZ6L2, UAP1, TUBG1, SCARA5, AGBL3, LAIR2, RCSD1, MAPK12, NUP153

Column: uxad037_suppl_supplementary_table_s1b-table_s3b.pdf-117-MS4A6A
Caption: response to symbionts, defense response to viruses, and transcription coregulator activity (Fig. 1C–F and **Supplementary Table S2**)  Click here for additional data file
Genes (35): PPP4R3B, ADAMTSL2, STX18, CCDC186, ALOX5, NUP42, PARPBP, CFH, SRGAP1, HDC, SLC29A3, CHST7, GPR180, PON2, IQGAP1, MAP3K5, VPS37A, PRRC2C, ATF1, TRABD, TAF4, ILK, UMPS, THSD7A, THG1L, SPDYE2, TUFT1, TRIM14, PBX4, MAN1B1, ERO1A, PRR35, POLDIP3, HDGFL3, CD3E

Column: uxad037_suppl_supplementary_table_s1b-table_s3b.pdf-118-SH3PXD2B
Caption: response to symbionts, defense response to viruses, and transcription coregulator activity (Fig. 1C–F and **Supplementary Table S2**)  Click here for additional data file
Genes (38): CHTOP, STX11, SSC4D, RBKS, RAB35, CTTNBP2NL, SMARCA2, IK, RRP12, ADRB1, PRKAA1, LUZP4, NHERF4, RIPK4, MYCBP2, FH, JUP, SECISBP2, CELA2B, DHTKD1, QSOX1, JAK3, PRRC1, COL14A1, UBR3, ARHGAP4, WBP2NL, PCSK5, BRD8, HCN2, DAGLB, SEMA5B, UBQLN1, ZBTB37, ACIN1, CCR9, STPG4, CEMP1

Column: uxad037_suppl_supplementary_table_s1b-table_s3b.pdf-119-GALM
Caption: response to symbionts, defense response to viruses, and transcription coregulator activity (Fig. 1C–F and **Supplementary Table S2**)  Click here for additional data file
Genes (37): DEFB126, DPY19L1, SLURP1, DHX35, SPOCD1, MAGED2, CREB3L1, ZBTB20, SHARPIN, PCNX3, MIB2, IFRD1, RLF, CD82, RAD9B, NOL11, CHTF8, NARF, UBASH3A, AMHR2, DDX52, GPS1, NPLOC4, POLE3, KLHL11, UBP1, VWA5B2, DOK6, VIRMA, FEZ2, USP38, ACD, FCRL1, SCAI, FCGRT, RPS9, IGFBP5

Column: uxad037_suppl_supplementary_table_s1b-table_s3b.pdf-120-KLF10
Caption: response to symbionts, defense response to viruses, and transcription coregulator activity (Fig. 1C–F and **Supplementary Table S2**)  Click here for additional data file
Genes (37): PCMTD1, KANSL2, CPSF3, KMT5B, ARPIN, API5, HCN4, CWC25, LRIG2, SEC24B, GPR160, FBXO46, SLC16A8, STX1A, HEMGN, TTC39B, TLN1, BLTP3B, ADCY3, CAMTA1, ZNF672, HSPB3, ZNF852, NCAPG, NAB2, TTC21A, SLC19A3, RAB23, ZDBF2, CXCL9, CDC25B, CEP76, GPR183, PSMC3IP, TNFSF14, APOA5, UBFD1

Column: uxad037_suppl_supplementary_table_s1b-table_s3b.pdf-121-RFX2
Caption: response to symbionts, defense response to viruses, and transcription coregulator activity (Fig. 1C–F and **Supplementary Table S2**)  Click here for additional data file
Genes (39): CAND2, BIVM, MGAT4B, RAC2, DMAP1, FRZB, CHSY1, ATXN7L3B, ZFP37, PRKCG, DCAF1, MAP3K11, PRDX6, PIP4K2A, AP1S3, SUMO4, C1orf216, ZFPL1, SUV39H2, SMARCD2, SMYD4, SNX29, AKR1B1, CPED1, MPPE1, EDRF1, TSPAN33, CTLA4, FANCC, TBC1D16, THOC5, TDP2, ZNF800, CENPE, LAS1L, MC1R, ESR1, ANAPC13, SLC25A13

Column: uxad037_suppl_supplementary_table_s1b-table_s3b.pdf-122-GYG1
Caption: response to symbionts, defense response to viruses, and transcription coregulator activity (Fig. 1C–F and **Supplementary Table S2**)  Click here for additional data file
Genes (37): CAPNS2, TPD52, ZNF501, COPS7A, CPNE7, CFLAR, LANCL3, SLC25A40, VPS35, STIL, LRRC25, SLC25A43, ZNF354A, SRSF7, MED10, ABTB3, DNAJC22, PPP3CA, F8, NUDT18, SIPA1L1, CDK8, ARFRP1, IL33R, VPS13C, BAIAP2L2, RFT1, TC2N, CASS4, NTAQ1, TMEM127, LRRC28, PDPR, VCF2, DOCK8, DIPK1A, CDX2

Column: uxad037_suppl_supplementary_table_s1b-table_s3b.pdf-123-CDC123
Caption: response to symbionts, defense response to viruses, and transcription coregulator activity (Fig. 1C–F and **Supplementary Table S2**)  Click here for additional data file
Genes (36): SERPINA1, ZFPM1, YEATS2, GPR174, RNF103, DTNA, ERGIC1, PEA15, DMAC2, MYH11, FRMD4B, KRABD5, MEIS3, PRKAB2, GDPD5, UHRF1, SCFD2, ATCAY, CELSR3, TRAM1, PLPP6, BMP7, RRS1, PPIC, MYL9, ERI1, FASLG, SPTBN5, CUL2, APOM, SLC37A3, IFT88, RAPGEF2, DENR, VGLL1, SOS1

Column: uxad037_suppl_supplementary_table_s1b-table_s3b.pdf-124-TCP11L1
Caption: response to symbionts, defense response to viruses, and transcription coregulator activity (Fig. 1C–F and **Supplementary Table S2**)  Click here for additional data file
Genes (37): HECTD1, TSTD2, SV2A, ZFX, KIF13B, BANK1, SEC24D, SPART, ATG16L2, FEM1B, PARP10, THAP10, DIP2A, ADGRA3, ERP44, ARL6IP1, NHSL2, FBXW4, ZNF830, EBP, TMEM132E, PCGF6, GID8, ZNF639, GABRA3, PDK2, SLC1A6, METTL14, CACNA1E, DNAJC24, CD6, ATP6V0A2, DRC1, PALS1, C2CD5, ATP5F1D, MOXD1

Column: uxad037_suppl_supplementary_table_s1b-table_s3b.pdf-125-PACSIN1
Caption: response to symbionts, defense response to viruses, and transcription coregulator activity (Fig. 1C–F and **Supplementary Table S2**)  Click here for additional data file
Genes (36): YIPF3, SLC22A7, MYC, TNPO1, VARS2, VPS45, CHMP7, DYRK4, ACAD8, TMTC1, SRGAP3, MLXIPL, PPP1R17, ATP1A1, C4orf17, ARHGEF40, ZNF395, RASD2, LKAAEAR1, ARAF, ACADVL, PIGK, MMP24OS, PMS1, PILRA, PRMT6, PBX1, COA3, MOAP1, OPA3, TSC22D4, EVI5L, TBCC, CRABP1, SLC25A12, MATK

Column: uxad037_suppl_supplementary_table_s1b-table_s3b.pdf-126-MCM7
Caption: response to symbionts, defense response to viruses, and transcription coregulator activity (Fig. 1C–F and **Supplementary Table S2**)  Click here for additional data file
Genes (37): MGAT2, APEX2, ZXDB, GATC, FOCAD, PDE6G, ARHGEF3, SLC25A42, CCNL2, OGFOD1, NEU4, G2E3, TPSG1, UPF3A, P3H1, MED1, ZNF623, KIFC1, DTL, APCDD1L, HSPG2, MRPL30, IKZF2, SWI5, EGR3, NEXN, EPOP, NKX6-3, TASOR2, PABIR2, ZNF646, NEK7, GALNT7, DRC8, FAM32A, ZNF335, GIMAP7

Column: uxad037_suppl_supplementary_table_s1b-table_s3b.pdf-127-LOC101927247
Caption: response to symbionts, defense response to viruses, and transcription coregulator activity (Fig. 1C–F and **Supplementary Table S2**)  Click here for additional data file
Genes (37): ZNF548, ADAMDEC1, PDLIM4, GNA13, FGD6, VWCE, SENP3, PERP, RTN4, FYN, NPRL3, PDE3B, HMCN2, GPN2, RASL10A, ZC2HC1A, GJA4, EWSR1, SLC12A7, HYLS1, PPM1K, R3HCC1, IFT140, MRPL43, ACAD10, IQCF3, DOK5, SPOUT1, SETD6, GYS1, LEMD3, ZNF79, PPP1R14B, PHF1, CEACAM5, BANP, GLCCI1

Column: uxad037_suppl_supplementary_table_s1b-table_s3b.pdf-128-ANAPC5
Caption: response to symbionts, defense response to viruses, and transcription coregulator activity (Fig. 1C–F and **Supplementary Table S2**)  Click here for additional data file
Genes (37): ZSCAN32, ZC3H12B, PLCB1, TLK1, RNASEL, ERBB2, RPTOR, UBASH3B, RORA, PRKCZ, HLA-DOB, RBM27, IL15RA, CDKN2B, RSBN1, RIOK1, DIDO1, RFC2, AIFM1, PPP2R5A, TMEM120A, KPNA3, OPHN1, IQCE, COX18, SRD5A3, SUCLG2, PPWD1, MB21D2, IMPDH1, PML, GPALPP1, ITGA6, KLK13, ACBD3, PRAM1, MYL11

Column: uxad037_suppl_supplementary_table_s1b-table_s3b.pdf-129-C1GALT1
Caption: response to symbionts, defense response to viruses, and transcription coregulator activity (Fig. 1C–F and **Supplementary Table S2**)  Click here for additional data file
Genes (35): FHIP1B, FUCA2, RPLP0, TCIRG1, CLHC1, SYNJ2, NPC1L1, RPS24, SLC26A2, LIN52, GALR3, FBH1, ZFP41, SYNE1, NCLN, RNF122, AVEN, SYT7, MIIP, BSND, COG3, C1orf159, CTXND1, APOLD1, GPX2, BCL9L, ST6GALNAC3, ZNF605, C4orf46, PLIN4, AKAP12, CERS5, CPAP, KCNH3, EXOC4

Column: uxad037_suppl_supplementary_table_s1b-table_s3b.pdf-130-LOC101928222
Caption: response to symbionts, defense response to viruses, and transcription coregulator activity (Fig. 1C–F and **Supplementary Table S2**)  Click here for additional data file
Genes (34): SHISAL2A, MRPL28, FRMD4A, PPP1R27, AP3M2, RMP64, FBP2, ZNF512, DDAH2, CHMP4B, COL6A2, DGAT2, POGLUT3, RPL18, RNF41, NDUFS2, HEXD, HFE, SLC22A8, ZNF282, MEGF10, ENY2, SLC60A2, RAB2A, TINAGL1, AGGF1, B4GALNT1, CARD6, MCRIP1, PLEKHH1, RTN1, PGRMC2, PSMB9, ZBTB5

Column: uxad037_suppl_supplementary_table_s1b-table_s3b.pdf-131-PSMD5
Caption: response to symbionts, defense response to viruses, and transcription coregulator activity (Fig. 1C–F and **Supplementary Table S2**)  Click here for additional data file
Genes (37): CSNK2B, SLC39A14, TAF2, MRPS18B, HLA-DPB1, C16orf54, IGFBP7, DLG4, JAG1, CEP63, ZMYM2, ZNF7, NFATC2IP, THEMIS, ACKR5, NOC4L, ZSWIM1, PTPMT1, TMEM260, NDUFA9, ECEL1, MCM5, CLEC1A, MX2, NR4A1, BRI3, FLACC1, ZNF273, BCAS1, HMOX2, FKBP6, RNF114, WDR41, MON1B, MBP, U2SURP, CSTPP1

Column: uxad037_suppl_supplementary_table_s1b-table_s3b.pdf-132-ZDHHC24
Caption: response to symbionts, defense response to viruses, and transcription coregulator activity (Fig. 1C–F and **Supplementary Table S2**)  Click here for additional data file
Genes (33): COL11A2, NPTX2, ARHGEF19, DIAPH2, ZNF182, ALMS1, OGDH, SOCS1, GNB1L, TXNDC16, TAB3, PSD, CEP70, SERPINH1, PRELID1, NEUROD6, PLA2G12A, XRCC2, CLEC12A, RNASEH2B, GTF3A, PRDM1, PLEKHF1, HIVEP2, NFX1, LANCL2, OR4D1, UBE2E3, RCOR1, SRI, PROSER3, SLC25A20, TRIM71

Column: uxad037_suppl_supplementary_table_s1b-table_s3b.pdf-133-CLPP
Caption: response to symbionts, defense response to viruses, and transcription coregulator activity (Fig. 1C–F and **Supplementary Table S2**)  Click here for additional data file
Genes (40): ANO2, LIG1, PLXNA2, TIPIN, CASR, KLF8, PRPF19, CENPL, RAX, ZNF347, TP73, MBLAC2, IGF2BP2, NADSYN1, CLCN6, GSDMB, DDX49, SIRT1, WDR47, ENPP4, PLAU, GTF3C1, ZAP70, EMP2, TEX47, JAML, ORMDL2, RBM25, PHTF1, PFDN2, SURF2, ABHD4, NOP16, NMT2, CMA1, POGZ, MTMR2, PDLIM1, CCR7, CD59

Column: uxad037_suppl_supplementary_table_s1b-table_s3b.pdf-134-NGB
Caption: response to symbionts, defense response to viruses, and transcription coregulator activity (Fig. 1C–F and **Supplementary Table S2**)  Click here for additional data file
Genes (36): DEAF1, SEPTIN8, SUGP2, CATSPER3, NRP1, AP1G2, ZMYND8, KLF11, NLRP8, CRABP2, TTC6, HOXB7, EPB41L3, TMEM190, TTC1, TSSK2, DHFR, ZNF250, CHST1, ARHGEF28, MRPL19, ARPC3, C9orf43, PRKDC, GABRD, AEBP2, WDR12, RBM42, SH3RF2, LIMCH1, DNAH1, MICOS10, PPP1R15A, IL27RA, HABP4, CHML

Column: uxad037_suppl_supplementary_table_s1b-table_s3b.pdf-135-DACT1
Caption: response to symbionts, defense response to viruses, and transcription coregulator activity (Fig. 1C–F and **Supplementary Table S2**)  Click here for additional data file
Genes (37): CTIF, SLC38A2, TIMM10B, HMGN1, ITPK1, GAS2L1, ADAMTS2, RNGTT, ADPRH, PRR3, NOP53, SLC7A14, FCSK, NUP214, SYNGR2, TMEM185A, GP1BA, ZNF441, P2RY12, SEC22C, TMEM88, ZDHHC8, AIPL1, SH3BGRL3, UBA52, CASK, GUSB, ABHD14B, UBA5, YY1AP1, ASNSD1, RNASEH1, MALT1, CDH15, CFAP276, FNTA, CHPF

Column: uxad037_suppl_supplementary_table_s1b-table_s3b.pdf-136-RAB14
Caption: response to symbionts, defense response to viruses, and transcription coregulator activity (Fig. 1C–F and **Supplementary Table S2**)  Click here for additional data file
Genes (38): CLK3, HSCB, CENPH, EMCN, PATZ1, MMP26, SOX13, COL16A1, AFMID, NEURL1B, SNX8, BARD1, CNIH2, GPSM3, ZNF213, PIGC, IGFBP2, CORO1C, ACAT2, TRIP6, GNG10, TMEM187, KLF14, HINT2, PMM1, KIF16B, TMEM51, ZNF85, C14orf93, B3GNT4, MRPL20, MUC3B, ZMYM3, HIF1A, EPHB6, DCUN1D1, LPP, PRKCQ

Column: uxad037_suppl_supplementary_table_s1b-table_s3b.pdf-137-PELI3
Caption: response to symbionts, defense response to viruses, and transcription coregulator activity (Fig. 1C–F and **Supplementary Table S2**)  Click here for additional data file
Genes (38): TBC1D4, ZNF83, SNAPIN, SCO1, GATAD2A, TIPRL, HMBOX1, LRCH3, MRTFA, ITM2C, SEC22B, DCXR, NGDN, GMFG, GGCT, RAB21, CDK5RAP3, DNPH1, PRPF38A, COQ4, PAPSS1, CCDC93, PLK3, CCNJL, LTV1, IL34, PLPBP, TMEM151B, KIAA0586, CDK14, MCM3, ITGB3, ACHE, SSR2, TNIP1, PHOX2A, JOSD2, ARL2BP

Column: uxad037_suppl_supplementary_table_s1b-table_s3b.pdf-138-RARS2
Caption: response to symbionts, defense response to viruses, and transcription coregulator activity (Fig. 1C–F and **Supplementary Table S2**)  Click here for additional data file
Genes (33): BFSP2, ADAP2, LARP1B, CDK20, PTK7, F5, TBCK, ALOX15B, HPSE2, SGCD, NSMF, FDX2, SH3RF3, PSME1, SHOC2, TTC28, ZFP36L1, SYNPO2, IQCF5, BCCIP, LRRC4C, THSD4, TMEM70, KIFBP, ORAI1, SIVA1, INSM2, YIPF2, WFIKKN1, ZNF418, HPCA, QSER1, CMTM7

Column: uxad037_suppl_supplementary_table_s1b-table_s3b.pdf-139-SFXN3
Caption: response to symbionts, defense response to viruses, and transcription coregulator activity (Fig. 1C–F and **Supplementary Table S2**)  Click here for additional data file
Genes (38): TRAFD1, MTPN, IKBKB, KLF15, ATP8B4, ATP23, NUP107, BTF3L4, CNTFR, MMD2, RBPMS2, ZBTB48, NPC1, TRPM2, MT-ND6, GPR26, ENPP5, SLC9A7, PREPL, ZNF785, THUMPD3, CCPG1, SLC22A12, KRT6B, EMD, SLMAP, HERC4, ZDHHC22, TIMM44, PPIA, ESS2, TLE2, ATF7, PHF14, MTMR1, NCOA5, SLC18B1, MAPRE2

Column: uxad037_suppl_supplementary_table_s1b-table_s3b.pdf-140-MIA2
Caption: response to symbionts, defense response to viruses, and transcription coregulator activity (Fig. 1C–F and **Supplementary Table S2**)  Click here for additional data file
Genes (36): UPF3B, TMEM161B, TAF1B, ZNF185, MOCS1, DZANK1, TMEM69, RNF31, VSIR, KREMEN2, XYLT1, PTPN22, RETREG2, TMED6, XPOT, RAE1, SCAF8, B3GALT1, NYX, METTL17, ZMAT2, CMTM2, PLA2G7, CCDC187, ERCC5, RASL11B, HUS1, TCEAL9, CHMP2A, CROCC, ZNF511, SQOR, AKAP8, SMARCD1, TSC22D2, SF3B1

Column: uxad037_suppl_supplementary_table_s1b-table_s3b.pdf-141-BNIP3
Caption: response to symbionts, defense response to viruses, and transcription coregulator activity (Fig. 1C–F and **Supplementary Table S2**)  Click here for additional data file
Genes (38): WDFY3, EXTL2, SLC26A1, ARHGEF25, KBTBD11, ATG4A, INPP5K, PTGDR2, SOCS5, SNRPE, PTCRA, ATXN3, DRP2, MMP25, ITPRIPL2, POGLUT1, UPF2, DDX56, FPGS, TMEM59L, PREX1, ZNF717, EFCAB5, TEP1, RHBDD2, TTF1, HNRNPD, HIC2, RHBDD3, MUTYH, SEMA3G, BICRA, VPS16, UGDH, ZGLP1, CYTH4, MFSD6L, APOBEC3F

Column: uxad037_suppl_supplementary_table_s1b-table_s3b.pdf-142-CBX4
Caption: response to symbionts, defense response to viruses, and transcription coregulator activity (Fig. 1C–F and **Supplementary Table S2**)  Click here for additional data file
Genes (36): TIMELESS, SEMA4B, EXD2, MAPRE1, AHCY, COMMD1, TTC22, CTNNBL1, PCYOX1L, APOBEC3D, ZFHX3, CCNK, PNKP, EVPL, ZNF763, SNX17, CASP10, TMEM184C, PRIM1, VPS33B, XTBD1, TESK2, KCP, ZCCHC9, SEPTIN9, SDF2, YBX1, MINPP1, METTL25B, RAD52, CALCR, NFE2L1, DOK3, NAP1L4, NUDT17, SORT1

Column: uxad037_suppl_supplementary_table_s1b-table_s3b.pdf-143-MGC40069
Caption: response to symbionts, defense response to viruses, and transcription coregulator activity (Fig. 1C–F and **Supplementary Table S2**)  Click here for additional data file
Genes (35): BBLN, SHMT2, ANKRD36C, HLA-DMB, ABCA2, GAS2, HDGF, CCDC77, NDUFA12, SMURF2, CHD5, DNAJC30, TBL2, STAU1, CLEC16A, PDCD2L, PPP1R13B, SELENOI, ACAP2, MIEN1, MRTFB, PHF12, BPNT2, NYAP2, MRPL23, TAF5, TIMM22, SEC23IP, NFAT5, FAM204A, TBL3, SPINT2, KRT7, PDE1B, TCF12

Column: uxad037_suppl_supplementary_table_s1b-table_s3b.pdf-144-UBTD2
Caption: response to symbionts, defense response to viruses, and transcription coregulator activity (Fig. 1C–F and **Supplementary Table S2**)  Click here for additional data file
Genes (36): TCEANC2, TMEM39B, FOXO1, PODNL1, DHX15, CLNK, SLC6A6, LEAP2, RPL19, ZNF146, LRTM2, NSRP1, CCNL1, GHDC, PGCKA1, SERP1, SLC6A11, SEC14L4, PNMA1, ZNF775, FURIN, MBD4, RNF130, C19orf47, IL6ST, DLG3, ZNF614, CYP2B6, ARTN, NARS2, NTPCR, CD38, STAG1, NDST1, ADAM11, RASSF1

Column: uxad037_suppl_supplementary_table_s1b-table_s3b.pdf-145-C1RL
Caption: response to symbionts, defense response to viruses, and transcription coregulator activity (Fig. 1C–F and **Supplementary Table S2**)  Click here for additional data file
Genes (37): SLC35H1, RIDA, CADM3, MTFR1L, LRRC74A, NDUFA2, ACOT4, BASP1, SLC9A5, VPS35L, MMGT1, EMILIN1, CTRB2, CAP1, RPS18, MC2R, SMIM11, SLC6A2, ZBTB8B, PALB2, SLFN5, ZNF692, LILRA1, TRIM41, CERT1, CISD2, MID1IP1, CCDC51, OLIG1, SLC2A8, LMBRD1, NSG1, SDCCAG8, SHTN1, TSEN15, SP6, FCHO2

Column: uxad037_suppl_supplementary_table_s1b-table_s3b.pdf-146-ZNF225
Caption: response to symbionts, defense response to viruses, and transcription coregulator activity (Fig. 1C–F and **Supplementary Table S2**)  Click here for additional data file
Genes (34): MYLK3, PIGP, PLK4, GTF2H3, NIBAN2, PEAK1, PIGW, ADAMTS10, KRT81, KCND3, FOSL2, CNTN2, TRAPPC14, SHMT1, LHX3, FAM241B, KRTAP4-5, ATP2A1, MTIF3, PGAP3, GTF3C6, CAMSAP2, DFFB, SIGLEC7, LIG3, HSPB1, CLDN5, SCAMP5, FAM13B, RFX5, SNTB1, PCYT1A, PPP1R12C, STK33

Column: uxad037_suppl_supplementary_table_s1b-table_s3b.pdf-147-PIK3CA
Caption: response to symbionts, defense response to viruses, and transcription coregulator activity (Fig. 1C–F and **Supplementary Table S2**)  Click here for additional data file
Genes (33): POLD1, MRPL16, CALHM4, TSPAN5, TSPYL5, MAPRE3, NEK3, CXorf38, RAD23A, IRX3, TRIM67, HILPDA, RAPGEF3, EYA1, KRTAP4-12, MERTK, SACK1A, RFFL, SFXN1, RPP25L, HRH2, SYCE1, SH2B2, TMCC1, THY1, UQCC5, NDFIP2, ARF5, CPO, GBE1, SMIM14, SYNDIG1, YARS1

Column: uxad037_suppl_supplementary_table_s1b-table_s3b.pdf-148-MYEOV
Caption: response to symbionts, defense response to viruses, and transcription coregulator activity (Fig. 1C–F and **Supplementary Table S2**)  Click here for additional data file
Genes (35): CDH20, MAP2K2, CLOCK, ADAMTS20, TSC22D3, UBE2G2, RARS1, RPL36A, CSRP1, PPP1R8, POLM, RHBDL3, NDST2, C2CD4C, STK26, RFNG, DEPDC1B, ARMC1, COMMD5, HNRNPA0, CYP11B2, CHGA, PRMT2IP, AP4E1, FUNDC2, INPP5F, TOLLIP, JPH2, RASGRF1, KRAS, ZNF234, MDH2, UST, KHNYN, CNOT11

Column: uxad037_suppl_supplementary_table_s1b-table_s3b.pdf-149-ARPC1B
Caption: response to symbionts, defense response to viruses, and transcription coregulator activity (Fig. 1C–F and **Supplementary Table S2**)  Click here for additional data file
Genes (39): KRTAP4-1, CTBP2, ZNF155, OXCT1, ATP2B1, PLP1, PSAPL1, CDK2AP1, RALGPS1, BDKRB1, EBF4, SLC22A23, FBXO7, FGL1, TOR1AIP1, KIF20A, DMAC2L, CCDC159, CHRNA2, TMEM59, SSBP3, DRC2, NACA, MAGT1, TSKU, L3HYPDH, SNAPC5, ARHGAP24, CHIA, SLC41A3, PA2G4, TP53, RPL24, NCR3LG1, TRABD2A, C1QTNF12, CLPTM1L, CD3D, TMEM63B

Column: uxad037_suppl_supplementary_table_s1b-table_s3b.pdf-150-BIRC6
Caption: response to symbionts, defense response to viruses, and transcription coregulator activity (Fig. 1C–F and **Supplementary Table S2**)  Click here for additional data file
Genes (38): VDAC1, GCLC, R3HDM4, PAX9, ZNF416, VGLL2, NCKAP1L, FYTTD1, BNIP1, LRRC59, PDLIM3, GADD45A, ITLN1, FAXDC2, DHX33, GNB2, SERPINE2, CXCL3, CFAP418, SLC35F2, LIPH, OSBPL1A, PRDM7, LOC730098, STX4, POR, KLK7, LRFN4, GSTM1, CCDC25, CYP2C9, UBALD1, TKFC, BCR, PCYT2, NAGK, FMOD, GXYLT2

Column: uxad037_suppl_supplementary_table_s1b-table_s3b.pdf-151-ITGBL1
Caption: response to symbionts, defense response to viruses, and transcription coregulator activity (Fig. 1C–F and **Supplementary Table S2**)  Click here for additional data file
Genes (36): ENSA, AAR2, JCHAIN, PIERCE2, HBB, GINM1, RTKN2, WDR45B, CXCL2, JSRP1, MMP27, YTHDC2, APH1A, ISM1, ZFP62, TXNDC12, P2RY10, SKIC3, OR4D2, RMI2, ARHGAP12, ZNF236, BRPF3, SVIL, RRP8, RHOBTB2, C1orf21, LRRC37B, PDE6B, CCDC9, PLB1, KHK, CAMK2A, ADAMTS8, CDK2AP2, ANGPT1

Column: uxad037_suppl_supplementary_table_s1b-table_s3b.pdf-152-ELP4
Caption: response to symbionts, defense response to viruses, and transcription coregulator activity (Fig. 1C–F and **Supplementary Table S2**)  Click here for additional data file
Genes (35): DNAAF11, FAF1, TFIP11, SLC35A2, RLIM, ACOD1, SHISA7, GLI3, MTO1, TMEM92, PPM1B, SEL1L, ECRG4, ZNF770, CLDN9, FAM76A, SERINC5, TP53INP1, AP2M1, PRMT9, TANGO6, QSOX2, CNPY4, ZFYVE9, FASTKD4, YWHAE, EIF4H, PIGZ, RNPS1, UBE2F, PNMA3, NFATC2, DHCR7, VWF, PSPC1

Column: uxad037_suppl_supplementary_table_s1b-table_s3b.pdf-153-TNFRSF1B
Caption: response to symbionts, defense response to viruses, and transcription coregulator activity (Fig. 1C–F and **Supplementary Table S2**)  Click here for additional data file
Genes (36): DDIT4L, CATSPERZ, TBC1D10A, SLC7A11, MAP4, TRIM27, KLRC3, QRSL1, BRWD1, STXBP2, ODF1, CACNG5, CLDN19, TBX2, SLC44A1, SEPTIN6, DEFB123, PRXL2B, COPG1, ZCCHC3, ZRANB1, RBM15, WDR74, SLC1A5, FKBP5, SHROOM3, ERMN, CMPK1, ZNF608, ASXL3, ANKRD12, SLC7A3, ZNF484, CCDC33, COTL1, KHDC4

Column: uxad037_suppl_supplementary_table_s1b-table_s3b.pdf-154-WFDC12
Caption: response to symbionts, defense response to viruses, and transcription coregulator activity (Fig. 1C–F and **Supplementary Table S2**)  Click here for additional data file
Genes (35): TRIP13, LETM2, TMEM117, NIPAL2, OR10H2, EPC1, HSD17B11, SFPQ, SNCG, UMAD1, ITGB7, IGH, NDUFB6, PPP2R2C, FRRS1L, TTC13, PDE4D, ZNF385D, CNOT3, RCAN2, LUC7L, C12orf75, PHEX, TAF4B, ARHGAP10, GRAMD1C, PHF23, LILRB3, GUCD1, TPX2, GOLGA7, ENC1, FGFR2, SMS, DNMT1

Column: uxad037_suppl_supplementary_table_s1b-table_s3b.pdf-155-SOX9
Caption: response to symbionts, defense response to viruses, and transcription coregulator activity (Fig. 1C–F and **Supplementary Table S2**)  Click here for additional data file
Genes (36): TNFRSF10C, CAMKK2, NSUN7, KLK2, STS, ZNF622, TMEM72, SLC12A9, ZNF711, TFAM, ZNF112, TLE4, C10orf90, OXNAD1, TINF2, PARP4, TCIM, TPBGL, NSUN3, MPC1, LBR, TP53RK, KIF26B, RBM19, NCF1, PPDPF, DLAT, MYOD1, SEPHS1, LANCL1, DUSP6, ODF2L, SYN1, AMD1, SPICE1, CTSD

Column: uxad037_suppl_supplementary_table_s1b-table_s3b.pdf-156-UNC13C
Caption: response to symbionts, defense response to viruses, and transcription coregulator activity (Fig. 1C–F and **Supplementary Table S2**)  Click here for additional data file
Genes (37): ZNF831, ACSF3, ITIH3, AUH, ULBP1, VAV1, FCMR, ATL1, CHEK2, CHFR, CRK, ZSCAN12, ICA1L, TRIP11, MLN, MYRF, SERPINF2, TVP23C, ADAT3, SIX5, SERPINA4, HOXB5, TBCD, ADAMTSL5, SH2D4A, CAND1, NETO2, ECPAS, WDSUB1, BLNK, SDS, ATG10, KLRB1, DENND11, SCD, RAB30, RBBP5

Column: uxad037_suppl_supplementary_table_s1b-table_s3b.pdf-157-Ndufaf4
Caption: response to symbionts, defense response to viruses, and transcription coregulator activity (Fig. 1C–F and **Supplementary Table S2**)  Click here for additional data file
Genes (35): PGLYRP1, MTF1, TRIQK, MTCP1, SPTA1, LEPROTL1, ENPP7, ARHGEF6, SLCO2A1, PRAF2, SDHD, TMEM9B, NBEAL2, DPT, HBEGF, FHL1, CSF3R, KLHDC2, XPO7, CCDC88A, NOTUM, SYNE4, THBD, KDM1B, ZNF706, GPR162, MGAM, HOXD10, REEP6, DCAKD, FBXO31, ZNF596, TMEM175, NDUFB4, PPP2R1A

Column: uxad037_suppl_supplementary_table_s1b-table_s3b.pdf-158-ARMC2
Caption: response to symbionts, defense response to viruses, and transcription coregulator activity (Fig. 1C–F and **Supplementary Table S2**)  Click here for additional data file
Genes (37): MCOLN3, DRD5, SIGLEC16, CCR6, NIPA1, PRKCD, SHCBP1, SSBP1, NCKAP1, ME1, MICAL2, HMGCS2, GALNS, PDLIM2, OR10A3, TLR6, ZCCHC14, HOMER2, HOXC9, QTRT2, NBR1, CHN2, DES, CARD10, ASXL1, ALX1, DDX3X, ADH5, BMX, DPF1, AHCTF1, GINS2, BPGM, EHD2, SLC45A3, SLC66A1, ITPRIP
